Paper: PMC10863283
Source: Rummagene, which extracts columns of genes from supplementary tables. Genes are given as human symbols even where the study used another organism, and not in the table's order.

Column: 12909_2024_5114_MOESM1_ESM.pdf-3-Unnamed_0
Genes (10): RPS13 RPS15 RPS16 RPS17 RPS18 RPS19 RPS20 RPS21 RPS23 RPS24
